Paper: PMC4257104
Source: Rummagene, which extracts columns of genes from supplementary tables. Genes are given as human symbols even where the study used another organism, and not in the table's order.

Column: Table1.XLSX-outTable_good_nosnp_rmsk_refgen-GeneName
Caption: Click here for additional data file
Genes (1360): ABCA5, ABHD15, ABHD3, ABR, ACADM, ACAT2, ACBD4, ACER3, ACOT9, ACOX1, ACSL3, ACSL5, ACTR3, ACTR6, ADA, ADD1, ADORA2A, AFF4, AFMID, AGPAT3, AHI1, AIRIM, AK2, ALG13, ALG5, ALG6, ALG8, ALG9, ALPK1, ALPK2, AMN1, AMZ2, ANAPC5, ANKDD1A, ANKHD1-EIF4EBP3, ANKIB1, ANKRA2, ANKRD10, ANKRD17, ANKRD28, ANKRD29, ANXA11, ANXA4, AP1S2, AP3S1, APAF1, APBA3, APOBEC3G, APOL1, APOL3, APOLD1, ARF4, ARFGAP2, ARFIP1, ARHGAP15, ARHGAP17, ARHGAP26, ARHGEF2, ARHGEF3, ARID2, ARID4A, ARIH1, ARIH2, ARL1, ARL14EP, ARL6IP6, ARPC1A, ARPC2, ARPC3, ASAH1, ASCC2, ATAD5, ATF2, ATF7IP2, ATG12, ATG5, ATM, ATOSA, ATOX1, ATP10D, ATP11B, ATP13A3, ATP1B3, ATP5F1A, ATP5MC1, ATP5MC2, ATP5MG, ATP5MK, ATP5PB, ATP5PO, ATP6V0A2, ATXN3, AUTS2, AZIN1, B9D2, BABAM1, BATF, BATF3, BAZ2B, BBIP1, BCAP29, BCDIN3D, BCL2A1, BCL7B, BIRC6, BIVM, BKGD, BLCAP, BLK, BLNK, BLOC1S2, BLOC1S6, BMAL2, BMPR2, BNIP2, BNIP3L, BORA, BPNT1, BPTF, BRCC3, BRWD1, BTF3L4, BTK, BUD23, C11orf58, C15orf40, C17orf75, C19orf25, C21orf58, C2CD5, C2orf68, C8orf44-SGK3, CAAP1, CABLES1, CACNB1, CACNB2, CALCOCO2, CALR, CAMKK2, CAPN2, CARD8, CARS1, CASP8AP2, CBLB, CBR4, CBY1, CC2D1B, CCAR1, CCDC102B, CCDC124, CCDC125, CCDC14, CCDC18, CCDC66, CCDC88C, CCNB1IP1, CCNC, CCNI, CCNYL1, CCT4, CD164, CD22, CD40, CD44, CD46, CD58, CDC123, CDC27, CDC42SE2, CDCA5, CDK10, CDKL1, CDKN1A, CDS2, CEACAM1, CELF1, CENATAC, CENPK, CENPN, CENPU, CENPV, CEP43, CEP76, CEP89, CEPT1, CERS4, CERS5, CERT1, CFAP418, CFLAR, CHD1L, CHD4, CHEK1, CHKA, CHMP5, CHRNA5, CHRNA6, CHTOP, CIAO3, CKAP2, CLCC1, CLDN12, CLDN14, CLDN16, CLEC2B, CLHC1, CLIP2, CLIP4, CLK1, CLN6, CLNS1A, CLOCK, CMC1, CMC2, CNIH4, CNOT1, CNOT8, CNOT9, CNPY3, COA1, COMMD6, COPS5, COQ4, COX11, COX7B, COXFA4, CRAMP1, CRBN, CRCP, CREB5, CRLF3, CRLS1, CRTC2, CRYZL1, CSAD, CSK, CSNK1A1, CSRP1, CSTF2, CTDSP1, CTNNB1, CUL4A, CWF19L1, CYB561A3, CYB5B, CYBRD1, CYRIB, CYTH1, DACT1, DAD1, DAP3, DARS1, DAZAP1, DBF4, DBI, DCAF17, DCTN2, DCTN5, DCTN6, DCUN1D4, DDB1, DDB2, DDHD1, DDT, DDX46, DDX52, DEGS1, DELE1, DENND3, DENND4A, DENR, DGLUCY, DHDDS, DHFR2, DHRS3, DHX29, DHX30, DIMT1, DIS3, DLG3, DLGAP1, DLGAP4, DMKN, DMTF1, DNAJA1, DNAJA3, DNAJB6, DNAJC2, DNAL1, DNASE1L3, DNM1L, DPF2, DPH1, DPM1, DPY30, DRAM2, DRC9, DRG2, DSN1, DTD2, DUSP11, DUSP16, DUSP18, DUSP19, DYM, DYNC1H1, ECHDC1, ECHDC2, ECI2, EDC3, EDRF1, EEF1AKMT1, EEF1AKMT2, EEF2K, EFCAB7, EFTUD2, EI24, EIF2A, EIF2AK2, EIF2AK3, EIF2S2, EIF2S3, EIF3A, EIF3E, EIF3K, EIF4B, EIF6, ELMOD3, ELOVL5, ELP6, EMB, EMC1, EMC2, EMID1, EML4, EMSY, ENDOV, ENOSF1, ENTPD1, ENY2, EPB41L2, EPB41L5, ERAP2, ERCC6, ERG28, ERH, ERI2, ERO1B, ERV3-1, ESCO1, ETFDH, ETV6, EVL, EXTL2, FADS1, FADS2, FAM111A, FAM117A, FAM120AOS, FAM149B1, FAM162A, FAM167A, FAM216A, FAM219B, FANCA, FANCI, FANCL, FASTKD1, FBXL13, FBXL3, FBXO31, FBXO9, FCF1, FCMR, FCRL5, FDXR, FGFR1, FHIT, FKBP14, FNBP1, FNTA, FOCAD, FPGS, FTSJ1, FUBP1, FUBP3, G2E3, GABARAPL2, GAK, GALNT10, GALNT2, GANAB, GART, GAS2L3, GATAD2A, GBP4, GEMIN7, GEMIN8, GFOD2, GGA1, GGA2, GGCX, GIN1, GINS1, GINS4, GIT2, GK, GLCCI1, GLUD1, GLUD2, GM2A, GMCL1, GMFG, GNL3L, GNPNAT1, GNPTG, GOLT1B, GON4L, GPALPP1, GPAT4, GPBP1, GPBP1L1, GPCPD1, GPI, GPR107, GPR65, GRAMD1C, GRAP2, GRHPR, GRK3, GRSF1, GSK3B, GSN, GSPT1, GSTT1, GTPBP10, GUCD1, H2BC18, H6PD, HAPSTR1, HAUS1, HAUS2, HAUS4, HDAC3, HDAC8, HDHD5, HDLBP, HEATR3, HELLS, HERC4, HERPUD1, HEXA, HIF1A, HIKESHI, HINFP, HINT1, HM13, HMBS, HMGCR, HNRNPA1L2, HNRNPC, HNRNPL, HP1BP3, HPS4, HSCB, HSD17B11, HSD17B12, HSH2D, HVCN1, HYCC2, ICAM1, ICE2, ICMT, IDH3A, IDS, IFI27L1, IFNAR2, IFNGR1, IFNGR2, IFT25, IFT80, IKZF3, IKZF5, IL15RA, IL17RA, IL21R, IL4R, IL6ST, IMMP2L, IMMT, INO80C, INPP1, INPP5B, INTS11, INVS, IP6K2, IPCEF1, IPO7, IRAG2, ISG20, IST1, ITFG1, ITGAD, ITGB1BP1, ITGB3BP, ITGB8, ITPA, ITPKB, ITPR1, JAM2, JPT1, JRK, KATNBL1, KBTBD2, KBTBD3, KCNQ5, KCTD13, KCTD9, KDELR2, KDM2A, KDM2B, KDM4C, KHDRBS1, KIAA0319L, KIF1C, KIF20B, KIF2A, KIF3A, KIZ, KLC1, KLF7, KLHDC4, KLHL24, KLHL27, KMT5A, KNL1, KNTC1, KRIT1, KRTCAP2, KXD1, LACTB, LAMTOR2, LAMTOR3, LAMTOR4, LAP3, LEO1, LETMD1, LGALS3, LGALS9, LIAS, LIG1, LIMD1, LIN52, LMBR1, LPIN1, LRCH3, LRRC37B, LRRC57, LRRC69, LRRC8B, LRRFIP2, LRRK1, LSM14A, LSM6, LSM7, LSR, LTAP1, LYPLA1, LYPLAL1, LYRM2, LYRM7, LYST, LZTS2, MACC1, MALT1, MAP3K12, MAP3K5, MAP4K1, MAP7D1, MAP7D3, MAPK1IP1L, MAPK6, MAPKAP1, MARCHF7, MATR3, MBD3, MBD5, MCCC1, MCEE, MCM3AP, MCUR1, MDH2, MDM2, MDM4, MED15, MEF2A, MEF2D, MESD, METAP1D, METTL16, METTL5, METTL6, METTL8, MFSD11, MFSD12, MFSD8, MGME1, MGRN1, MICU2, MIIP, MINDY3, MIS18BP1, MKKS, MKNK1, MKRN1, MMACHC, MOB3A, MON2, MORF4L1, MPHOSPH8, MPPE1, MPRIP, MPV17, MRI1, MRNIP, MRPL20, MRPL21, MRPL30, MRPL52, MRPS16, MRPS27, MRTO4, MS4A7, MSH2, MTA3, MTAP, MTCH2, MTCL2, MTDH, MTF2, MTHFD1L, MTNAP1, MTREX, MTRF1, MTRFR, MVK, MVP, MX1, MYB, MYNN, MYO19, MYO9B, MZF1, MZT2B, N4BP2L1, N4BP2L2, NAA20, NAA25, NAA60, NADK2, NAE1, NAP1L1, NAP1L4, NAPEPLD, NAPSA, NARF, NAT10, NCBP2, NCBP3, NCF2, NCOA2, NCOR1, NDC80, NDUFA1, NDUFB1, NDUFB2, NDUFB5, NDUFS3, NDUFV2, NEDD9, NFAT5, NFATC2IP, NFATC3, NFE2L2, NFKB1, NFKBID, NFX1, NGLY1, NICN1, NIPA2, NIPAL3, NIPSNAP3A, NLRC5, NMNAT1, NMRAL1, NMT1, NMT2, NOCT, NOM1, NONO, NOP14, NOP58, NPLOC4, NPM1, NR2C1, NR3C1, NRDC, NRF1, NSD2, NSMCE4A, NT5C2, NUBP2, NUCKS1, NUF2, NUMB, NUP107, NUP37, NUP42, NUSAP1, NXPE3, OCIAD1, ODF2, OGA, OSBPL9, OSGEP, OSGEPL1, OSTM1, P2RX4, P4HA1, P4HB, PAAF1, PABIR2, PABIR3, PAFAH1B1, PAGR1, PANK3, PARP15, PARP4, PARPBP, PAWR, PBX3, PCBP2, PCF11, PCLAF, PCM1, PCMTD1, PCNP, PCNT, PCNX4, PCSK7, PDCD2, PDCD6IP, PDE7A, PDE8A, PDIA5, PDIA6, PDP2, PDS5A, PECAM1, PEX14, PEX19, PFDN2, PFDN5, PFKFB4, PGAP2, PGM1, PGPEP1, PGRMC2, PGS1, PHF12, PHF14, PHF5A, PHTF1, PHTF2, PHYKPL, PICALM, PIEZO1, PIGA, PIGH, PIGO, PIK3C2A, PIK3C3, PIK3R5, PIK3R6, PILRB, PIP5K1A, PITPNB, PITPNC1, PKM, PKMYT1, PLAC8, PLD1, PLD3, PLEKHA2, PLEKHB2, PLPP5, PLSCR1, PML, POC5, POLA2, POLE2, POLG2, POLH, POLM, POLR1D, POLR1E, POLR2G, POLR2K, POLR3E, POMP, PON2, POT1, POU2F2, PPFIA1, PPHLN1, PPIB, PPIG, PPIL2, PPIL3, PPIP5K2, PPM1A, PPM1B, PPM1K, PPOX, PPP1R12A, PPP1R37, PPP1R3E, PPP2R5C, PPP4R2, PPP4R3A, PPP4R3B, PRDX3, PRKCSH, PRKD2, PRKRA, PRKX, PRMT7, PROCA1, PRPF3, PRPSAP1, PRPSAP2, PRR11, PRRG4, PSIP1, PSMA3, PSMC6, PSMD7, PSME3IP1, PSME4, PSPC1, PSTK, PTBP2, PTCD3, PTDSS2, PTEN, PTGES3, PTP4A2, PTPN14, PTPN22, PTPN6, PTPRG, PTPRS, PTRH2, PTTG1IP, QPRT, QTRT2, R3HCC1, R3HDM1, RAB10, RAB1A, RAB29, RAB3GAP2, RABEP2, RABGAP1, RAD17, RAD51B, RAD52, RAD54L, RALGAPA1, RALY, RAP1A, RAP1B, RAP2C, RASGRP1, RASSF5, RBBP4, RBL2, RBM23, RBM26, RBM3, RBM34, RBM39, RBM45, RBM47, RBM5, RBM6, RBPJ, RBSN, RBX1, RCOR3, RCSD1, RDH11, RELCH, RESF1, REV1, RFTN1, RGS3, RGS5, RGS6, RHBDD2, RHOBTB3, RHOH, RHOQ, RHOT1, RICTOR, RINL, RINT1, RMND5B, RNASEH2B, RNASET2, RNF135, RNF145, RNF149, RNF19A, RNF207, RNF34, RNF4, RNF43, RNFT2, RNMT, RORA, RP9, RPL18, RPL22, RPL23A, RPL27, RPL30, RPL34, RPL7L1, RPP14, RPS15A, RPS20, RPS25, RPS29, RPS3A, RPS9, RPUSD4, RRM2, RRM2B, RSF1, RSKR, RSL1D1, RSRC2, RUNX3, RXYLT1, S100PBP, SBF1, SCAMP4, SCARB1, SCIMP, SCMH1, SCPEP1, SDF2, SDHAF2, SEC11C, SEC14L1, SEC22C, SEC31A, SEC62, SEH1L, SELENOF, SENP1, SENP5, SENP6, SEPTIN6, SERBP1, SETD5, SETDB1, SETMAR, SF3B3, SFT2D1, SFXN4, SGCE, SGTB, SH2D3A, SH3TC1, SHARPIN, SHC1, SHPK, SIAH1, SIDT1, SIPA1L1, SIRAL2, SKA1, SKAP1, SKIC8, SKP1, SLAMF7, SLC11A2, SLC12A9, SLC16A1, SLC1A5, SLC20A2, SLC25A15, SLC25A16, SLC25A29, SLC25A3, SLC25A32, SLC25A51, SLC26A6, SLC2A11, SLC2A3, SLC33A1, SLC35D4, SLC35E1, SLC35E2B, SLC35E3, SLC35F5, SLC3A2, SLC6A4, SLC71A1, SLC7A6, SLC9A7, SLFN12L, SLIRP, SLTM, SMC4, SMC5, SMCHD1, SMCO4, SMG7, SMIM14, SMIM7, SMPD4, SMU1, SMUG1, SMYD5, SNED1, SNF8, SNIP1, SNRNP35, SNRPA1, SNRPC, SNRPG, SNU13, SNX11, SNX22, SNX5, SNX6, SOD1, SOS1, SOX4, SP100, SP140, SPAG1, SPAG9, SPCS2, SPG21, SPG7, SPIN1, SPN, SPRYD7, SPTSSA, SRFBP1, SRGN, SRP54, SRP9, SRPK1, SRSF4, SS18, SSBP1, SSBP2, SSH1, SSH2, SSR1, SSR2, SSTR2, ST3GAL1, ST3GAL2, ST3GAL5, ST7L, STAM, STAMBP, STAMBPL1, STARD13, STARD3, STARD3NL, STARD4, STAU1, STEEP1, STIL, STK10, STK17A, STK33, STRN3, SUCLA2, SUN1, SUPT6H, SUPV3L1, SYMPK, SYNPO, SYNRG, TACC3, TAF15, TAF1D, TAF9, TAMM41, TAOK3, TASOR2, TBCD, TBL1XR1, TCERG1, TCF12, TCF7, TCTN1, TENT2, TFB1M, TFDP2, TFRC, TGDS, TGFB1, THOC2, THUMPD2, THUMPD3, TIA1, TIAL1, TIMM17A, TIMMDC1, TIPE1, TK1, TLR10, TM2D1, TM7SF3, TMBIM4, TMBIM6, TMED4, TMEM106A, TMEM120B, TMEM138, TMEM14B, TMEM14C, TMEM156, TMEM165, TMEM170A, TMEM254, TMEM267, TMEM39A, TMEM59, TMEM62, TMEM63A, TMEM68, TMEM69, TMEM91, TMF1, TMPO, TNFAIP3, TNFRSF10B, TNFRSF13B, TNFRSF17, TNFRSF8, TNFSF13B, TNIP1, TNK2, TNPO1, TOMM20, TOMM40, TOMM7, TOP1, TOP3A, TOP6BL, TOR1AIP2, TOR3A, TPD52L2, TPGS2, TPM3, TPM4, TPP2, TRA2A, TRA2B, TRAPPC12, TRAPPC13, TRAPPC4, TRAPPC6B, TRIM16, TRIP4, TRIT1, TRMT61B, TROAP, TRPC4AP, TRPM7, TRPV2, TSGA10, TSLIG1, TTC33, TTLL4, TUBGCP2, TUBGCP5, TUT4, TXNDC12, TXNDC15, TXNL4A, TXNL4B, TYK2, TYW3, TYW5, U2AF1, U2SURP, UBA2, UBAP2L, UBE2B, UBE2D2, UBE2D3, UBE2G2, UBE2K, UBE2L3, UBE3A, UBE3C, UBOX5, UBP1, UBXN4, UBXN7, UCK2, UGCG, UNG, UNK, UPB1, UQCR11, UQCRH, URGCP, USF2, USP28, USP3, USP33, USP34, USP40, USP48, UST, UTP6, UTRN, UVRAG, UVSSA, UXT, VEZT, VHL, VPS26C, VPS29, VPS37B, VPS45, VPS53, VPS8, VTI1A, WAC, WARS1, WDFY4, WDPCP, WDR12, WDR26, WDR4, WDR45, WDR45B, WDR90, WIPF1, WIPI2, WSB1, XAF1, XIAP, XKR6, XPA, XPO1, XPO6, XXYLT1, YAF2, YARS1, YBEY, YIPF6, ZBTB1, ZCCHC10, ZCCHC7, ZDHHC13, ZDHHC20, ZDHHC4, ZFAND1, ZFAND2A, ZFAND4, ZFAND6, ZFC3H1, ZFYVE19, ZMYM1, ZMYM2, ZNF100, ZNF12, ZNF124, ZNF138, ZNF146, ZNF160, ZNF217, ZNF233, ZNF234, ZNF251, ZNF28, ZNF283, ZNF3, ZNF320, ZNF333, ZNF337, ZNF346, ZNF384, ZNF394, ZNF395, ZNF397, ZNF431, ZNF440, ZNF468, ZNF500, ZNF506, ZNF512, ZNF518A, ZNF525, ZNF529, ZNF544, ZNF557, ZNF567, ZNF577, ZNF587, ZNF600, ZNF614, ZNF621, ZNF638, ZNF644, ZNF655, ZNF671, ZNF680, ZNF684, ZNF700, ZNF708, ZNF710, ZNF714, ZNF718, ZNF726, ZNF761, ZNF765, ZNF780B, ZNF785, ZNF789, ZNF799, ZNF800, ZNF814, ZNF816-ZNF321P, ZNF83, ZNF841, ZNF875, ZNHIT3, ZRSR2, ZSCAN16, ZSCAN2, ZSCAN26, ZSCAN30, ZSWIM7, ZWILCH, ZZZ3
